Source: Rummagene, which extracts columns of genes from supplementary tables. Genes are given as human symbols even where the study used another organism, and not in the table's order.

Genes (14): SLC16A6, SMPD3, ROM1, CSF2RA, FBLN7, UPF3B, OCIAD2, DKK3, CLIC3, PMEPA1, DDIT4, TMIGD2, H1-0, ITM2C
Column: Table_3.xlsx-3A_DEGs_HA_past_inhibitor-Supplemental_Table_3_Fold_Change_values_for_DEGs
Caption: time points. The FC values at each time point for each DEG are in **Supplemental Table 3**  Click here for additional data file

Genes (49): MEI1, HOPX, LARGE1, GIMAP6, NLRP3, TRIM33, FCER2, PMP22, S100A4, PSMB9, IL32, SLC46A1, FCN1, MYCL, TTC23, SPINT2, LILRA2, HNMT, UQCC2, CD1D, LILRA5, KIF27, NHSL3, LRRC25, ASGR1, FASLG, TLR8, TMEM273, COLEC12, GNLY, CPED1, PLD4, FPR1, GPSM1, PMEPA1, MT-ATP8, P2RY6, BATF, LILRA1, KANK1, CD160, SLC4A10, CLEC10A, ARRDC3, PSMB8, NKG7, ZEB1, C1RL, GZMA
Column: Table_3.xlsx-3B_DEGs_HA_current_inhibitor-Gene
Caption: time points. The FC values at each time point for each DEG are in **Supplemental Table 3**  Click here for additional data file

Genes (152): NID1, CPED1, SLC7A11, NOD2, TIFAB, TNFRSF12A, AKR1C3, CLEC10A, XAF1, PIR, MT2A, SRXN1, HMOX1, H1-0, MT1E, CTNNAL1, TRPS1, LILRA5, MREG, SPON1, NQO1, DCHS1, PTK7, VCAN, SLC8A1, THBS1, VENTX, OLFML2B, RNF213, OAS3, FSD1, SLC12A8, TMEM26, LZTS3, MAML3, RGCC, HIC1, CNR1, CIRSR, USP18, CD1D, PADI2, ST3GAL6, AOAH, PMEPA1, CMKLR1, TMPRSS13, PRF1, PCSK6, GSTM3, AKR1C2, CD38, OSGIN1, NR1H3, GTF2IRD1, NLRP3, BRCA2, ZNF433, LRP1, GCLC, MT1X, PLD4, ANXA1, CDKN3, PHETA2, HMGB2, ASPH, TMEM158, GCLM, SLC22A16, TLR8, DCSTAMP, MX1, C11orf21, CSF2RA, GDF15, TM4SF19, FCGR2C, CR1, TXNRD1, TSKU, MAP7, TBC1D7, MAST4, PPIC, DAPK2, PYROXD2, CTTN, SORL1, UCHL1, ATP2B4, CR2, VWA5A, VPREB3, CD300LB, ALOX5, PPP1R14C, SLC26A11, CD93, GSR, SH3BP5, TNF, NCS1, ATP8B4, DYSF, PDGFB, PTGR1, AK8, LRRK2, RAB37, KIAA1671, MGST1, PHLDA3, TRIM16, CCR2, AKR1C1, SLC46A1, TSPAN15, CRISPLD2, NLRC3, SLC9A9, FLT4, ZNF442, SPINK1, EPHA1, TXN, CARF, DNAJB4, AHNAK, MCOLN3, PTGFRN, FBLN7, EREG, ROM1, PSAT1, THBD, CLIC3, ST8SIA4, ME1, HCAR3, FAM20A, BMP6, ST3GAL4, CACNA1I, SLC48A1, DPYSL3, ADGRG5, ITGA1, CCNA1, ITGAL, GPAT3, ZNF831
Column: Table_3.xlsx-3C_DEGs_HA_no_inhibitor_history-Gene
Caption: time points. The FC values at each time point for each DEG are in **Supplemental Table 3**  Click here for additional data file

Genes (51): CD300A, RAB3D, FAM13A, TPP1, ZC3H8, BNIP3L, DPYSL2, LRP1, SNX29, BACE1, GPI, CD1D, SAP30, CPED1, ABCA1, VCAN, NUCB1, CNDP2, ANGPTL4, DYSF, CR1, SULF2, ANG, FGGY, FOSL2, COLEC12, ST8SIA4, C19orf38, SYK, CYP2S1, PFKFB4, LILRA1, SIDT2, H1-0, P4HA1, VEGFA, AGTRAP, RASGRP4, FHAD1, PDE6G, TNS1, C3, MARCHF1, VSIR, APOBR, INSR, SNX33, MYCL, NLRP3, GTF2IRD2, HK2
Column: Table_3.xlsx-3D_Non_HA-Gene
Caption: time points. The FC values at each time point for each DEG are in **Supplemental Table 3**  Click here for additional data file

Paper: PMC7303277
